Paper: PMC9649618
Source: Rummagene, which extracts columns of genes from supplementary tables. Genes are given as human symbols even where the study used another organism, and not in the table's order.

Column: fphar-13-1012013.nxml--Expression_levels_of_adenylyl_cyclase
Caption: of the CNS, and it is not surprising that AC7 is expressed in microglia. (**Table 2**)  Microglia were isolated at autopsy from parietal lcortex of 39 human subjects. RNASeq was performed on total RNA extracted from flow cytometry-sorted cells. Values represent median microglia expression levels (RPKM, reads per kilobase of transcript per million reads mapped). Galatro et al., 2017AC isoformADCY1ADCY2ADCY3ADCY4ADCY5ADCY6ADCY7ADCY8ADCY9ADCY10
Genes (10): ADCY10 ADCY9 ADCY5 ADCY6 ADCY7 ADCY1 ADCY3 ADCY2 ADCY8 ADCY4
